Paper: PMC8531498
Gene lists read by software from the paper's tables and supplementary files (Rummagene). Names were converted to human gene symbols, whatever the organism studied; row order is not kept.

Column: fphar-12-738689.nxml--Genes
Caption: Green PCR Master Mix (Life Technologies, Carlsbad, CA), and specific primers are listed in **Table 1**  Primer sequences used in real-time PCRSREBP1FASNSCD1ACLYCpt2PPARαACOX1fabpIL18IL1αTNF-αNLRP3IL1βGAPDH
Genes (8): ACLY, ACOX1, FASN, GAPDH, IL18, NLRP3, SCD, SREBF1
